Paper: PMC10119226
Gene lists read by software from the paper's tables and supplementary files (Rummagene). Names were converted to human gene symbols, whatever the organism studied; row order is not kept.

Column: CLT2-13-e12239-s002.xlsx-ST5_Trait-Genes-Supplementary_table_5
Caption: 1, whereas full results can be found in the Online Supplementary Tables S1 and **S2**  Supporting Information S2  Click here for additional data file
Genes (81): AAGAB APOA2 BACH2 BANF1 BLTP1 C12orf43 CAMK4 CCR4 CCR7 CDK12 CHP1 CTSW D2HGDH DEXI EFEMP2 ERBB2 ERBB3 ERMP1 FAM89B FCER1G GLB1 GNGT2 GNPDA1 GSDMA GSDMB ID2 IKZF3 IL18R1 IL18RAP IL2RA IL33R IL4R IL7R ING5 INO80 IRF1 ITPKA KCNK7 KRT222 LRRC32 MAP2K5 MAP3K11 MED1 MLEC MUS81 MYL6B NDFIP1 NDUFS2 NUSAP1 OIP5 ORMDL3 PDCD1 PGAP3 PHOSPHO1 PPOX PRKCQ PSMD3 RAD50 RMI2 RPAP1 RPS26 RTF1 RTP5 SLC22A4 SLC22A5 SLC67A2 SMAD3 SMARCC2 SMARCE1 SNX32 SPPL3 STARD3 STAT2 SUOX TOMM40L TSHZ2 UBAC2 USF1 ZFYVE19 ZNF217 ZNF652

Column: CLT2-13-e12239-s002.xlsx-ST5_Trait-Genes-Unnamed_4
Caption: 1, whereas full results can be found in the Online Supplementary Tables S1 and **S2**  Supporting Information S2  Click here for additional data file
Genes (6): HLA-DQA2 HLA-DRB5 INPP4B MICA TNFSF4 USP38

Column: CLT2-13-e12239-s002.xlsx-ST5_Trait-Genes-Unnamed_8
Caption: 1, whereas full results can be found in the Online Supplementary Tables S1 and **S2**  Supporting Information S2  Click here for additional data file
Genes (14): CDK12 EFHC1 ERBB2 GSDMA GSDMB HLA-DQB1 HLA-DRB5 IKZF3 MED1 ORMDL3 PAQR8 PGAP3 PSMD3 STARD3

Column: CLT2-13-e12239-s002.xlsx-ST5_Trait-Genes-Unnamed_12
Caption: 1, whereas full results can be found in the Online Supplementary Tables S1 and **S2**  Supporting Information S2  Click here for additional data file
Genes (24): AAGAB APOA2 BACH2 BLTP3A CDHR3 DEF6 FCER1G GNGT2 GNPDA1 LINGO4 NDFIP1 NDUFS2 PHOSPHO1 PPOX PRORP RPL10A SMAD3 TDRKH THEM4 TOMM40L USF1 ZBTB38 ZNF652 ZNF76

Column: CLT2-13-e12239-s002.xlsx-ST5_Trait-Genes-Unnamed_16
Caption: 1, whereas full results can be found in the Online Supplementary Tables S1 and **S2**  Supporting Information S2  Click here for additional data file
Genes (22): AAGAB BAK1 BANF1 CCR4 CTSW D2HGDH EFEMP2 FAM89B GAL3ST2 GLB1 HLA-DPA1 IL2RA ING5 ITPR3 KCNK7 LEMD2 MAP3K11 MUS81 PDCD1 RTP5 SMAD3 SNX32

Column: CLT2-13-e12239-s002.xlsx-ST5_Trait-Genes-Unnamed_20
Caption: 1, whereas full results can be found in the Online Supplementary Tables S1 and **S2**  Supporting Information S2  Click here for additional data file
Genes (28): ARCN1 ATF6B BAK1 C4A C4B CCHCR1 CYP21A2 EEF1AKMT3 FLOT1 GPANK1 HLA-C HLA-DPA1 IER3 IL4R ITPR3 LEMD2 LRRC32 LTA LY6G5C MICA NCR3 NEMP1 SKIC2 STAT6 TNF TUBB VARS2 ZBTB38
